Paper: PMC10905266
Source: Rummagene, which extracts columns of genes from supplementary tables. Genes are given as human symbols even where the study used another organism, and not in the table's order.

Column: fendo-15-1320092.nxml-Table_1-Target_name
Genes (25): ALB VEGFA PPARG ABCC1 MAPK8 CASP8 IL6 PTGS2 TNF SLC22A11 RELA ESR1 XDH PNP CXCL8 REN HTR2A SLC22A8 MAOA SLC22A6 MMP3 STAT3 ALDH2 ABCC2 SLC22A12
